Paper: PMC7643587
Gene lists read by software from the paper's tables and supplementary files (Rummagene). Names were converted to human gene symbols, whatever the organism studied; row order is not kept.

Column: Data_Sheet_1.XLSX-Sheet1-Gene_name
Caption: Univariate analysis was applied to raw proteomics data (**Supplementary Data Sheet 1**)  Click here for additional data file
Genes (146): PDS5B APOM CENPE HGFAC FN1 APOA2 CSF1R LRG1 PCSK1N ITGB1 VTN VCL MRC2 SUZ12 ITIH2 KRT75 ITIH3 SERPIND1 APOC2 KLKB1 LCAT LBP FGB ADAMTS13 FBLN1 FGA HRG CFD TGFBI ACE PROC COL1A2 PXDN CD109 SERPINA1 C1QA IGDCC4 FETUB APOA4 PLG C2 AZGP1 PCOLCE NELL2 DAG1 C9 A1BG CPN2 CST3 CLEC3B CPB2 AGT PTGDS PGLYRP2 EFEMP1 C7 C3 IGFBP2 COL5A1 F13A1 FCN2 VWF KRT1 A2M C5 SERPING1 COL11A2 MYH9 C1R AFM JCHAIN PCDH12 F2 CP CFP LRTM3 VASN F12 SERPINC1 LTF ALB CTSL F13B CDH5 CDH11 ADAMTSL4 FUCA2 ECM1 LUM HSPG2 CD14 SERPINA7 C4A QSOX1 ITIH4 ITIH1 PRDX2 HMCN2 FCN1 TTR TBXT CUTA ADAMTS16 CNTN1 FOXK2 AHSG CD5L APOA1 HP GC F9 F5 PPIA ARHGEF3 POSTN TFRC C8B COMP C8A CAT F10 HPX EMILIN3 PLTP ORM1 CFH NCAM1 SERPINA5 RBP4 TF AFP GSN PTK7 KNG1 COL3A1 AOC3 APC2 MACF1 CFI APOC3 THBS1 CLU CD93 ACTB APOE AMBP
